Source: Rummagene, which extracts columns of genes from supplementary tables. Genes are given as human symbols even where the study used another organism, and not in the table's order.

Genes (8): GAPDH CLDN11 FN1 CDK4 TMEM255A PCNA YTHDF2 NOX4
Column: ijms-25-02343.nxml-Table_1-Name

Paper: PMC10889522
